Paper: PMC8220326
Source: Rummagene, which extracts columns of genes from supplementary tables. Genes are given as human symbols even where the study used another organism, and not in the table's order.

Column: mmc2.xlsx-Sheet1-Unnamed_1
Genes (85): ARHGAP11A, ASB15, ASPM, AURKA, AURKB, BLM, BRCA1, BTBD1, BUB1, CA8, CCNA2, CDC14A, CDC20, CDCA8, CDK2, CENPF, CENPO, CENPU, CEP44, CEP78, CEP83, CEP97, CKAP2L, CKS2, CYBRD1, DCN, DEPDC1, DLGAP5, DSCC1, DSN1, ECT2, ESCO2, FANCD2, GMNN, H2BC14, H3C8, HJURP, HMMR, IGFBP5, IQGAP3, KIF15, KIF18A, KIF22, KIF23, KIF2C, KIF4A, KNL1, KNTC1, LMNB1, MASTL, MELK, MIS18BP1, MKI67, NCAPG, NCAPG2, NDC80, NDRG4, NEDD1, NEK2, NPHS2, NSL1, NSUN7, NT5DC1, NUP88, NUSAP1, PARPBP, PBK, PCLAF, PIMREG, PLEK, PRC1, RACGAP1, RAD51AP1, RAD54L, RFC3, RGS17, SKA3, SQOR, STIL, TICRR, TK1, TMPO, TOP2A, TPX2, UNC79

Column: mmc1.xlsx-Table_1-Unnamed_1
Genes (244): ABHD4, ABRACL, ABRAXAS2, ACAD11, ALCAM, ALDH1A1, ALDOB, ANKRD40, ANLN, AOX1, AP1S2, ARHGAP11A, AS3MT, ASB15, ASNS, ASPM, ATP13A3, AURKA, AURKB, BAG2, BCAT2, BLM, BLOC1S6, BRCA1, BTBD1, BUB1, C5orf24, CA8, CARS1, CCL3, CCNA2, CCNB2, CCT4, CD1B, CDC14A, CDC20, CDCA8, CDIN1, CDK2, CENPF, CENPO, CENPU, CEP44, CEP78, CEP83, CEP97, CHST15, CKAP2L, CKS2, CLMN, COL4A1, CRYBB1, CSRP2, CYBRD1, CYP17A1, DARS2, DCN, DDB2, DDIAS, DDX18, DDX39A, DEPDC1, DLGAP5, DNAJB4, DSCC1, DSN1, DYNLT3, DZIP1, ECT2, EEF1E1, EGR1, ENOPH1, ESCO2, FAM185A, FAM47E, FANCD2, FBXO32, FOS, GCLM, GMNN, GYG1, H2AC8, H2BC14, H3C10, H3C8, H4C2, HADH, HAUS1, HDAC5, HJURP, HMGB2, HMMR, HSD17B11, IFI30, IFNW1, IGFBP5, IQGAP3, JUN, KIAA0408, KIF15, KIF18A, KIF22, KIF23, KIF2C, KIF4A, KNL1, KNTC1, KRTAP26-1, LCMT2, LMNB1, MASP1, MASTL, MCM3, MCM6, MCM7, ME1, MED21, MELK, MGME1, MIS18BP1, MKI67, MRPS23, MRPS30, MSH2, MSRA, MTHFD1L, MTMR1, MTMR12, MXD1, MYLIP, NCAPD2, NCAPD3, NCAPG, NCAPG2, NDC80, NDRG4, NEDD1, NEK2, NINJ1, NMNAT1, NOL10, NPHS2, NSL1, NSUN7, NT5DC1, NUP88, NUSAP1, OFD1, OGG1, OGN, OR10H4, OR13C2, OR13J1, OR2M2, OR2V2, OR4D11, OR4F6, OR51F2, OR51T1, OR5W2, OR6C3, OR8U1, OR8U3, PA2G4, PARPBP, PBK, PCLAF, PCYT2, PDCL, PHGDH, PIMREG, PLEK, POC1A, POC1B, POLD1, PPP1R11, PRC1, PROX1, PRSS23, PRSS35, RACGAP1, RAD51AP1, RAD54B, RAD54L, RBP4, RELL1, RFC3, RGS17, RMI1, RMI2, RRAD, SAA1, SAT2, SCO1, SDAD1, SETD7, SFR1, SFXN4, SIDT2, SKA3, SLC22A3, SLC7A5, SLIRP, SMC6, SNW1, SQOR, STIL, STX18, STX7, SUMO2, SUV39H1, TAAR6, TAF7, TAS2R10, TBCC, TERF1, THAP2, THEM4, THOC1, THUMPD1, TICRR, TK1, TMPO, TOMM70, TOP2A, TPX2, TRIM37, TSN, TTF2, TTYH1, TUBA1B, TXNDC17, ULBP3, UNC79, UNG, UROD, USP46, UTRN, WDR73, ZFYVE21, ZNF22, ZNF367, ZNF570, ZNF729

Column: mmc5.xlsx-Sheet1-Unnamed_1
Genes (86): ABRACL, ANLN, ARHGAP11A, ASB15, ASPM, AURKA, AURKB, BRCA1, BUB1, CCNA2, CDC14A, CDC20, CDCA8, CDK2, CENPF, CENPO, CEP44, CHST15, CKAP2L, CKS2, CSRP2, DEPDC1, DLGAP5, DNAJB4, ECT2, EGR1, ESCO2, FOS, H2AC8, H2BC14, H3C8, HJURP, HMGB2, HMMR, IFI30, IGFBP5, IQGAP3, JUN, KIF15, KIF18A, KIF22, KIF23, KIF2C, KIF4A, KNL1, KNTC1, LMNB1, MASTL, MCM3, MCM6, MCM7, MELK, MIS18BP1, MKI67, MXD1, MYLIP, NCAPD2, NCAPG, NCAPG2, NDC80, NEK2, PARPBP, PBK, PCLAF, PCYT2, PIMREG, POC1A, PRC1, PRSS35, RACGAP1, RAD54L, RBP4, RGS17, SETD7, SKA3, SLC22A3, SQOR, STIL, THOC1, TICRR, TK1, TOP2A, TPX2, TTF2, UNC79, USP46

Column: mmc3.xlsx-Sheet1-Table_3_IPA_Predicted_Upstream_Regulators_for_the_High_A4_GC_Differentially_Expressed_Genes
Genes (50): ACTB, AHR, ATF4, BNIP3L, CCND1, CD24, CDKN1A, CDKN2A, CREB1, CSF2, CTLA4, CTNNB1, E2F1, E2F3, EGF, ELAVL1, EP400, ERBB2, ESR1, FOXM1, FOXO1, GAST, GATA1, HGF, KDM5B, MAPK1, MAPK8, MITF, MYC, NKX2-3, NLRP3, NUPR1, PAX6, PDCD1, PML, PTGER2, RABL6, RARA, RB1, RBL1, RBL2, S100A6, SP1, SPARC, TBX2, TCF3, TNFSF11, TP53, TWIST1, ZFP36
